Paper: PMC10795835
Gene lists read by software from the paper's tables and supplementary files (Rummagene). Names were converted to human gene symbols, whatever the organism studied; row order is not kept.

Column: jciinsight-8-170105-s185.xlsx-Acquired_Driver_Mutations-List_of_commonly_mutated_driver_genes_5_in_breast_tumors_by_diabetes_status
Genes (16): CDH1, EP400, GATA3, KMT2C, LRP1, MAP3K1, MT-CYB, MT-ND4, MT-ND5, MUC5AC, PIK3CA, RP1, SCRIB, SIPA1L3, TENM4, TP53

Column: jciinsight-8-170105-s188.xlsx-Patient_tumor_gene_FDR_0_05-Table_S4_List_of_diabetes-associated_genes_up_down_regulated_in_patient_tumors_at_FDR_0_05_t_test-based_FDRs
Genes (1756): AAGAB, AAK1, AAR2, AASS, ABCA10, ABCA6, ABCA8, ABCA9, ABCB10, ABCB5, ABCC9, ABHD16A, ABHD17C, ABI3BP, ABL1, ABR, ABT1, ACBD3, ACKR3, ACP1, ACTL6A, ACVRL1, ACY1, ADAM33, ADAMTS10, ADAMTS18, ADAMTS5, ADAMTS9, ADAR, ADCY3, ADCY4, ADCYAP1R1, ADGRA2, ADGRB3, ADGRD1, ADGRL3, ADH1C, ADIPOR1, ADNP, ADPRS, ADSS2, AFAP1L1, AFG2B, AFTPH, AGMO, AGPAT4, AGTRAP, AHCY, AHDC1, AHSA1, AK5, AKAP12, AKR1C1, ALDH18A1, ALDH1A2, ALDH9A1, ALG1, ALPK3, AMACR, AMMECR1, AMOTL1, AMZ2, ANAPC1, ANAPC11, ANGPTL2, ANK2, ANKEF1, ANKRD11, ANKRD46, ANKS6, ANO2, ANP32A, AOC3, AP1S1, AP2A2, AP2S1, APBA1, APEX1, APEX2, APH1A, AQP1, ARAP1, ARAP3, ARF1, ARHGAP10, ARHGAP20, ARHGAP23, ARHGAP24, ARHGAP31, ARHGAP42, ARHGAP6, ARHGEF15, ARHGEF17, ARHGEF25, ARHGEF40, ARL10, ARL6IP1, ARL6IP6, ARMC1, ARMH4, ARPIN-AP3S2, ARRDC4, ARV1, ASF1A, ASF1B, ASH2L, ASPA, ASPM, ATAD2, ATF6, ATG5, ATN1, ATOH8, ATP1B2, ATP5F1A, ATP5F1C, ATP5MF, ATP5MK, ATP5PD, AURKA, AVIL, AZIN1, B3GALT2, B4GALT3, BACE1, BANF1, BASP1, BATF3, BCL6B, BCORL1, BHLHE22, BHLHE41, BHMT2, BICD1, BIN1, BLM, BLZF1, BMP2, BMPER, BMX, BOC, BOLA2B, BORA, BPNT1, BRCA2, BRD4, BRIP1, BRIX1, BROX, BRWD1, BTBD19, BTNL9, BUB1, BUB3, BUD31, C11orf96, C13orf46, C14orf119, C1D, C1QBP, C2CD4B, C2orf15, C5orf22, C5orf34, C8orf76, CACHD1, CACNA1C, CACNA1E, CACNA1G, CACNA2D1, CACYBP, CALM2, CALN1, CAMTA2, CAND1, CAPN3, CAPN5, CAV1, CAV2, CAVIN1, CAVIN2, CBX3, CBX6, CBX7, CCBE1, CCDC102B, CCDC136, CCDC167, CCDC180, CCDC200, CCDC3, CCDC6, CCDC85A, CCL14, CCM2L, CCN1, CCNA2, CCNB1, CCNE2, CCP110, CCSAP, CCT2, CCT3, CCT4, CCT5, CCT6A, CCT7, CCZ1, CD248, CD300LG, CD34, CD46, CD93, CDC123, CDC42EP5, CDC42SE1, CDC5L, CDCA4, CDCA5, CDH23, CDH5, CDK1, CDKN1C, CDKN3, CENATAC, CENPH, CENPI, CENPK, CENPL, CENPM, CENPQ, CENPX, CEP112, CEP164, CEP20, CEP295NL, CEP350, CEP55, CEP76, CERS2, CFD, CFL1, CH25H, CHCHD7, CHD4, CHD8, CHML, CHTF8, CHTOP, CIAO2A, CISD1, CKAP2, CKS1B, CLCN6, CLDN5, CLDN7, CLEC11A, CLEC3B, CLIP2, CLIP3, CMIP, CNNM2, CNOT11, CNR1, CNRIP1, CNTLN, CNTNAP1, COA6, COL16A1, COL18A1, COL21A1, COL25A1, COL6A1, COL6A2, COMMD3, COMMD4, COMMD5, COMMD7, COP1, COPA, COPB1, COPB2, COPG1, COPS5, COPS9, COPZ1, CORO2B, COX16, COX20, COX5A, COX5B, COX6B1, COX7A1, COX7A2L, COXFA4, CPEB1, CPNE3, CPSF2, CPSF6, CPT2, CPXM1, CPXM2, CPZ, CRB3, CREB3L4, CREB5, CRMP1, CRNKL1, CSE1L, CSNK2B, CSTF1, CSTF2, CTPS2, CTSG, CUTA, CYB5R3, CYC1, CYGB, CYP11A1, CYREN, CYRIB, DAAM2, DAB2, DAB2IP, DACT3, DAD1, DAP3, DARS2, DAXX, DBR1, DCAF11, DCAF13, DCAF6, DCLK1, DCLRE1A, DCLRE1C, DCTPP1, DCUN1D3, DDI1, DDI2, DDIT4L, DDX59, DEDD, DENND2A, DERL1, DES, DGKG, DGKI, DGUOK, DHH, DHTKD1, DHX15, DHX9, DIAPH3, DIP2C, DIPK2B, DLAT, DLC1, DLG2, DLG4, DLGAP5, DLL4, DMD, DMRT2, DMRT3, DNA2, DNAH1, DNAJA3, DNAJC21, DNM1, DNMBP, DOCK6, DPM1, DPP3, DPP4, DPY19L2, DPY19L4, DPY30, DPYSL2, DSCC1, DSEL, DST, DTD2, DTL, DTX1, DTYMK, DUS4L, DUSP1, DUSP11, DUSP16, DYNC1I1, DYNLL1, DYNLT1, DYNLT5, DZIP1, DZIP1L, E2F5, EBAG9, EBF1, EBF2, EBP, EBPL, ECHDC3, ECSCR, ECT2, EDA2R, EDEM3, EDRF1, EEA1, EEF2KMT, EEPD1, EFCAB13, EFL1, EFNA1, EGFL7, EGFL8, EGFR, EGR1, EGR2, EGR3, EHD2, EID3, EIF2A, EIF2AK1, EIF2AK3, EIF2D, EIF2S3, EIF3E, EIF3H, EIF3I, EIF4A2, EIF4A3, EIF6, EIPR1, ELFN1, ELOC, ELOVL4, EMC2, EMC6, EMCN, EMILIN1, EMILIN2, EML3, ENG, ENOPH1, ENPEP, ENSA, ENY2, EPAS1, EPB41L2, EPCAM, EPHA2, EPHB1, EPRS1, ERCC6L, ERG, ERG28, ERGIC3, ERH, ERI2, ESCO2, ESRP1, ETAA1, ETNK2, EVC, EXO1, EXOSC1, EXOSC8, EZH2, F10, F11R, FAAH2, FABP4, FADS3, FAM107A, FAM110D, FAM124B, FAM13A, FAM13C, FAM149A, FAM162B, FAM187A, FAM20B, FAM43A, FAM91A1, FANCD2, FANCI, FARS2, FASTKD3, FAT4, FBLN1, FBXL6, FBXO22, FBXO28, FBXO34, FBXO45, FBXO6, FBXW9, FDPS, FER, FEZ1, FGD5, FH, FHL1, FHL3, FHL5, FHOD3, FIGNL1, FILIP1, FIRRM, FKBP3, FLAD1, FLG2, FLNC, FLRT2, FLT4, FLVCR1, FNBP1, FOS, FOSB, FOXN3, FOXP2, FOXS1, FRAS1, FRAT2, FSAF1, FSBP, FTSJ1, FUNDC1, FXR1, FXYD1, FXYD2, FZD6, G2E3, GABPB1, GALNT1, GALNT12, GARRE1, GART, GAS6, GAS7, GCOM1, GDE1, GDI2, GEM, GEMIN5, GET3, GFM1, GFM2, GFPT2, GFRA2, GFUS, GGPS1, GGT5, GGT7, GINS1, GIPC2, GIPC3, GJC1, GJC2, GLDN, GLI1, GLI2, GLMP, GLO1, GLRX2, GLRX5, GMCL1, GMPS, GNA13, GNB3, GNG11, GNG2, GNPAT, GNPNAT1, GOLGA5, GOLGA6L4, GOLGA8M, GOLGA8N, GOLPH3, GON7, GPER1, GPIHBP1, GPN1, GPR146, GPR162, GPR17, GPR4, GPR78, GPRC5B, GPSM1, GRHL2, GRID1, GRIN2A, GRIP2, GRK4, GRK5, GRTP1, GSDME, GSKIP, GSN, GSPT1, GSTCD, GSTM5, GTF2A1, GTF2A2, GTF2E1, GTF3A, GTF3C2, GTF3C3, GTF3C6, GUCY1A1, GUCY1B1, GYPC, H1-5, H2AC12, H2AC13, H2AC21, H2AC25, H2AC8, H2BC13, H2BC15, H2BC9, H3-3A, H3C10, H3C14, H3C7, H4C1, H4C11, H4C15, H4C8, HABP4, HAND2, HAUS1, HAX1, HBA1, HDAC4, HDGF, HEATR1, HEG1, HEYL, HFE, HGH1, HIC1, HIF3A, HINT1, HINT2, HLX, HMCN2, HMGA1, HMGB1, HMGN1, HMGN2, HMMR, HNRNPC, HNRNPF, HNRNPK, HNRNPL, HNRNPU, HOXA2, HOXA3, HOXA7, HPS3, HRH1, HRNR, HSD17B10, HSD17B7, HSP90AB1, HSPA12B, HSPA14, HSPA9, HSPB2, HSPB6, HSPD1, HSPE1, HSPG2, HSPH1, HTR1F, HTR2A, IARS2, IDE, IDH2, IER3IP1, IFT22, IFT25, IFT52, IGDCC4, IGF1, IGF2, IGFBP6, IGFN1, IGSF10, IHO1, IL33, IL3RA, ILF2, IMP3, INKA2, INPP1, INPP5E, INSRR, INTS14, INTS6, INTS7, INTS8, IPO4, IQANK1, IQSEC1, IQSEC3, IRAG1, IRF2BP2, IRF6, ISCA2, ISG20L2, ITGA7, ITGB3, ITGB3BP, ITIH5, ITPRIP, ITSN1, JADE3, JAG1, JAM2, JKAMP, JPT1, JPT2, JTB, JUN, KALRN, KANK2, KANK3, KANSL2, KBTBD7, KCNB1, KCNC4, KCNH1, KCNH8, KCNIP3, KCNJ1, KCNMB1, KCNT2, KCTD3, KDF1, KDM1B, KDM5B, KHDC4, KIAA0930, KIAA1549L, KIF11, KIF20B, KIF22, KIF23, KIF26A, KIFC3, KLF2, KLHDC9, KLHL12, KLHL29, KLHL3, KMT2D, KNL1, KNSTRN, KPNA2, KRABD5, KRTCAP2, KRTCAP3, KSR1, L2HGDH, LACTB2, LAGE3, LAMA2, LAMB1, LAMTOR2, LARP6, LCMT2, LDB2, LDLRAD2, LGI4, LHFPL6, LILRB5, LIMA1, LIMS2, LIN9, LIX1L, LMCD1, LMOD1, LNX2, LOXHD1, LRATD2, LRCH2, LRFN5, LRMDA, LRP1, LRPPRC, LRR1, LRRC2, LRRC32, LRRC40, LRRC4B, LRRC8E, LRRN4CL, LSM1, LSM2, LSM3, LSM5, LTAP1, LTBP3, LTBP4, LURAP1, LYPLA1, LYPLAL1, LYVE1, LZTS1, M6PR, MAB21L1, MACROH2A1, MAD2L1, MAF, MAFB, MAIP1, MAL2, MAML2, MAN1C1, MAP1A, MAP1B, MAP3K14, MAP7D3, MAPK11, MAPK12, MAPK7, MAPKBP1, MATCAP1, MATCAP2, MCM4, MCRIP2, MCTP1, MDH2, MECOM, MECP2, MED21, MED30, MEDAG, MEGF8, MEIS2, MELK, MEMO1, MEOX1, MEOX2, MET, METTL13, METTL17, METTL23, METTL2A, METTL3, METTL5, MFAP4, MFN1, MGLL, MGME1, MICU3, MIER2, MIOS, MIPEP, MIX23, MKNK1, MKRN1, MLXIP, MMP19, MMP28, MMRN1, MMRN2, MOB3C, MOB4, MOGS, MORF4L2, MORN2, MPC2, MPRIP, MRGBP, MRGPRF, MRM2, MRPL1, MRPL13, MRPL14, MRPL15, MRPL19, MRPL22, MRPL24, MRPL3, MRPL35, MRPL36, MRPL37, MRPL39, MRPL44, MRPL46, MRPL47, MRPL49, MRPL52, MRPL55, MRPL58, MRPL9, MRPS11, MRPS14, MRPS15, MRPS18B, MRPS31, MRPS33, MRPS34, MRPS35, MRPS7, MRS2, MRTFA, MS4A4E, MSH2, MSH6, MSX1, MT-ND5, MT-ND6, MTBP, MTCH2, MTDH, MTERF3, MTHFD1, MTHFD2, MTHFS, MTIF2, MTIF3, MTX1, MTX2, MUC20, MUC3A, MUSTN1, MXRA7, MYADM, MYBL2, MYCBP, MYCT1, MYDGF, MYH3, MYH7B, MYL12B, MYO15B, MYO18A, MYO1E, MYOCD, MYOM1, MZT1, NAA20, NAA50, NACC2, NADK2, NAV2, NAXE, NBN, NCAPG2, NCAPH, NCKAP5L, NCOR2, NCSTN, NDC1, NDC80, NDUFA2, NDUFA7, NDUFA8, NDUFA9, NDUFAB1, NDUFAF6, NDUFB11, NDUFB3, NDUFB4, NDUFB5, NDUFB9, NDUFS2, NDUFS3, NDUFV2, NECTIN3, NEDD8, NEK1, NEK2, NET1, NEURL1B, NEXN, NFAT5, NFATC1, NFATC2, NFIX, NGFR, NHP2, NID1, NIF3L1, NIPSNAP1, NIT2, NLGN2, NLGN3, NLGN4X, NLRP1, NMD3, NME1, NMNAT2, NMRAL1, NOC3L, NOL11, NOMO3, NONO, NOP9, NOS3, NOTCH1, NOTCH4, NOVA1, NOVA2, NPIPB11, NPM1, NPR1, NR2C1, NR2F6, NR4A1, NRDC, NRN1, NRP1, NRXN2, NSL1, NSMCE1, NSMCE2, NSMCE4A, NSUN3, NSUN5, NUDCD1, NUDT16L1, NUDT5, NUF2, NUP107, NUP133, NUP155, NUP205, NUP210, NUP35, NUP58, NUSAP1, NXT2, OAF, OAT, ODR4, OLFML2A, OPA1, ORC5, OSTC, OXA1L, OXLD1, PABPC1, PAFAH1B3, PAICS, PAIP1, PAPLN, PAPOLA, PAPPA2, PAQR4, PARD3B, PARG, PARM1, PARN, PARP1, PARVA, PBK, PCBD1, PCCB, PCDHGA12, PCDHGA7, PCDHGC3, PCGF1, PCID2, PCK2, PCLAF, PCNA, PCOLCE, PCSK5, PCSK7, PDCD10, PDCD4, PDCD6, PDE1A, PDE1B, PDE2A, PDE7A, PDE9A, PDGFA, PDGFD, PDGFRB, PDHX, PDIA4, PDIK1L, PDLIM7, PDSS2, PDZD4, PEAK1, PEAR1, PECAM1, PEX11B, PEX13, PEX2, PFDN6, PFN1, PGAM5, PGAP4, PGM5, PHB1, PHB2, PHF21A, PHLDB1, PHYHIP, PHYKPL, PI16, PID1, PIERCE1, PIGF, PIH1D1, PITRM1, PKD1L2, PKD2, PKD2L2, PLAC9, PLB1, PLCXD3, PLEKHF2, PLEKHG1, PLEKHG2, PLEKHG5, PLEKHM1, PLEKHM2, PLK3, PLK4, PLPP3, PLVAP, PLXDC1, PMF1, PNPLA7, PNRC2, POC1A, PODN, POGK, POLQ, POLR1D, POLR2B, POLR2H, POLR2J, POLR2K, POLR3F, POLR3K, POMP, POPDC1, PPA1, PPAT, PPCS, PPIH, PPM1F, PPM1G, PPOX, PPP1CA, PPP1R11, PPP1R14A, PPP1R15A, PPP1R2, PPP1R3G, PPP4C, PPP4R3A, PRAM1, PRC1, PRCD, PRDM16, PRDM5, PRDM8, PRDX2, PRDX6, PRELID1, PREX2, PRIM2, PRKCA, PRKCI, PRKDC, PRKN, PRMT5, PRORP, PROX1, PRPF40A, PRPS2, PRR33, PRR5, PRRC1, PRRC2B, PRRG3, PRSS8, PRUNE1, PRUNE2, PRX, PSENEN, PSMA1, PSMA3, PSMA4, PSMA5, PSMA6, PSMA7, PSMB4, PSMB5, PSMC6, PSMD10, PSMD14, PSMD4, PSME1, PSME2, PSMG3, PSTPIP2, PTCD3, PTCH2, PTER, PTGES3, PTGFR, PTGIS, PTH1R, PTMA, PTPRB, PTPRG, PUF60, PUS7L, PXDNL, PXMP2, PXN, PYCR1, PYCR3, PYGM, PYM1, QTRT2, RAB25, RAB3C, RAB3GAP2, RAB3IL1, RAB5IF, RABGGTB, RABIF, RACGAP1, RAD1, RAD21, RAD51, RAD51AP1, RAD54B, RAE1, RALY, RAMAC, RAN, RANBP9, RAPGEF1, RAPGEF2, RAPGEF3, RARS1, RASA3, RASA4, RASA4B, RASGRP4, RASL12, RBBP4, RBBP5, RBIS, RBM12, RBM12B, RBM34, RBMS3, RBMX, RBPMS2, RCAN2, RCN2, RCN3, REM1, RER1, REST, REXO5, RFC3, RFC4, RFLNB, RFTN2, RFX1, RGS3, RHOJ, RIDA, RIPK2, RIPOR1, RMDN1, RMI1, RMI2, RNF139, RNF157, RNF181, RNF5, RNF6, RNF7, RNF8, RNMT, RO60, ROBO3, ROBO4, ROR2, RPL26L1, RPL28, RPL30, RPL39, RPL39L, RPN2, RPP21, RPP38, RPRD1A, RPS10-NUDT3, RPS15, RPS15A, RPS2, RPS21, RPS27, RPS6KA2, RPUSD1, RPUSD2, RRM1, RSL1D1, RTKN2, RTL1, RTL5, RUFY3, RUNX1T1, RUSC2, RUSF1, RUVBL1, RXRA, RYR1, RYR3, S100A14, SACK1H, SAE1, SAMD10, SAMD4A, SATB2, SAYSD1, SCAMP3, SCAMP5, SCARA5, SCARF1, SCARF2, SCD, SCFD1, SCN11A, SCN1B, SCN3B, SCN4A, SCN4B, SCN9A, SCYL3, SDF2L1, SDHB, SDHC, SDK1, SEC23B, SELENBP1, SELENOH, SELENOS, SELENOT, SEMA3G, SEMA6B, SEPHS1, SEPHS2, SERP1, SETBP1, SETD1B, SF1, SF3B4, SGO2, SGPL1, SH2B3, SH3BP2, SH3BP5, SH3D19, SH3PXD2A, SH3RF3, SHANK3, SHC3, SHE, SHF, SHOC2, SHOX2, SHROOM4, SIAH2, SIDT2, SKA3, SKI, SLBP, SLC12A4, SLC17A7, SLC1A7, SLC25A10, SLC25A15, SLC25A24, SLC25A25, SLC25A36, SLC25A5, SLC27A1, SLC35A2, SLC35B1, SLC35G2, SLC37A4, SLC39A1, SLC39A4, SLC50A1, SLCO3A1, SLF1, SLIRP, SLIT2, SLIT3, SLX1B, SLX4IP, SMAD3, SMARCD2, SMC3, SMC4, SMG1, SMG6, SMG8, SMIM30, SMPD2, SMPDL3B, SMS, SMUG1, SNAP47, SNAPIN, SNCA, SNED1, SNRNP25, SNRNP40, SNRPB, SNRPB2, SNRPC, SNRPD2, SNRPE, SNRPF, SNRPG, SNX21, SNX5, SNX9, SOBP, SORBS3, SOX17, SOX18, SP3, SPDL1, SPDYE16, SPG21, SPON2, SPRY1, SPTAN1, SPTBN1, SRGAP1, SRP54, SRP72, SRP9, SRPK1, SRPX, SRRM3, SRSF1, SSBP1, SSC5D, SSR2, SSR3, ST6GALNAC3, ST6GALNAC6, STARD7, STARD8, STARD9, STAU2, STK16, STRBP, STX2, STXBP1, STXBP6, STYX, STYXL1, SUFU, SUMO1, SUMO2, SUPT16H, SUPT20H, SUPV3L1, SUV39H1, SUV39H2, SVIL, SWAP70, SYN2, SYNE1, SYNE3, SYNGR2, SYNPO, TACO1, TADA1, TAF1A, TAF2, TAF9, TAL1, TAMALIN, TARBP1, TARDBP, TARS1, TARS2, TASOR2, TATDN1, TBC1D13, TBC1D2B, TBC1D3D, TBKBP1, TBL1XR1, TBX15, TBX18, TBX2, TCEA1, TCEAL7, TCF7L1, TDP1, TDRD10, TDRD5, TEK, TEX2, TFAM, TFB2M, TFG, TFPI, TGFBR2, THOC2, THRA, THSD1, THSD7A, THSD8, TIA1, TIE1, TIMM17A, TIMM17B, TIMM23, TIMM9, TIPRL, TK1, TK2, TM9SF2, TMCO1, TMED2, TMED7-TICAM2, TMEM106C, TMEM132C, TMEM147, TMEM14B, TMEM177, TMEM183A, TMEM186, TMEM209, TMEM255A, TMEM255B, TMEM267, TMEM273, TMEM41A, TMEM44, TMEM47, TMEM70, TMEM79, TMEM9, TMPO, TMSB10, TMX1, TNNT3, TNRC6B, TNS1, TNS2, TNXB, TOMM20, TOMM70, TOPBP1, TOR1AIP2, TOR3A, TP53INP1, TPCN1, TPD52, TPM2, TPM3, TPRKB, TPST1, TRA2B, TRABD2B, TRAIP, TRAP1, TREH, TRIM2, TRIM27, TRIM28, TRIM59, TRIM73, TRIM9, TRIP10, TRIP13, TRMT10C, TRMT112, TRMT1L, TRPM3, TRPM6, TRUB1, TSEN15, TSEN34, TSFM, TSHZ2, TSHZ3, TSNAX, TSPAN13, TSPAN7, TSPYL2, TSTD1, TTC28, TTK, TTLL3, TTLL7, TUB, TUBA1B, TUBB, TUFM, TUFT1, TWF1, TWIST1, TWIST2, TXNDC11, TXNDC16, TXNDC17, TYSND1, TYW2, UBE2I, UBE2Q1, UBE2T, UBE2V2, UBL4A, UBQLN1, UBQLN4, UBR5, UBXN2B, UFC1, UHMK1, UMPS, UNC45A, UQCC1, UQCC4, UQCRC1, UQCRC2, UQCRQ, URB2, USF1, USHBP1, USP39, USP7, UTP25, UTRN, UXT, VARS2, VASH1, VDAC1, VEGFB, VEGFD, VIM, VIRMA, VIT, VPS45, VPS50, VPS53, VPS72, VRK1, VSTM4, VWA8, VWCE, VWF, WASF2, WASHC5, WDHD1, WDR76, WDR81, WDR86, WRNIP1, WSCD1, XG, XPNPEP2, XPO1, XPO6, XRCC4, XRCC5, XRN2, XYLT1, YARS2, YEATS4, YIPF1, YWHAZ, ZBTB14, ZBTB24, ZBTB41, ZBTB46, ZBTB47, ZBTB6, ZCCHC14, ZCCHC24, ZDHHC4, ZDHHC6, ZDHHC8, ZEB1, ZFAND6, ZFHX3, ZFHX4, ZFP36, ZFP36L1, ZFPM2, ZFTA, ZFYVE28, ZGRF1, ZHX1-C8orf76, ZHX3, ZKSCAN4, ZNF12, ZNF138, ZNF184, ZNF24, ZNF263, ZNF281, ZNF322, ZNF333, ZNF33B, ZNF366, ZNF385D, ZNF396, ZNF410, ZNF414, ZNF423, ZNF473, ZNF48, ZNF480, ZNF485, ZNF503, ZNF525, ZNF575, ZNF593, ZNF623, ZNF672, ZNF675, ZNF678, ZNF687, ZNF7, ZNF70, ZNF724, ZNF728, ZNF736, ZNF761, ZNF765, ZNF816, ZNF845, ZSCAN16, ZSCAN9, ZWILCH, ZWINT

Column: jciinsight-8-170105-s193.xlsx-Common_Genes-Table_S9_Gene_lists_for_commonly_altered_genes
Genes (450): AAGAB, AASDH, ACLY, ACSL3, ADAR, ADNP, ADNP2, ADSL, AFG3L2, AHCY, ALG10, ANAPC1, ANGEL1, ANK3, ANLN, AP3M1, APEH, APEX1, API5, APPBP2, ARAF, AREL1, ARFGEF1, ARHGAP11A, ARHGEF37, ARID2, ARPP19, ARRDC4, ASH1L, ASPM, ATAD5, ATP5F1A, ATR, AVL9, B3GALNT2, B3GALT9, BCL2L11, BCL9, BIRC5, BIRC6, BLTP3A, BPHL, BRCA2, BRCC3, BRI3BP, BRIP1, BUB1, C5orf22, C8orf33, CAND1, CANT1, CCDC85B, CCDC88B, CCNF, CCP110, CDCA5, CDK4, CDK9, CDKN1C, CDV3, CENPI, CERS6, CHD4, CHD8, CHEK1, CHML, CHN2, CHTF8, CIPC, CKAP2L, CKAP5, CLSPN, CMTR2, CNOT1, CNOT6, COG2, COMMD2, CPT2, CS, CSE1L, CSNK1G1, CTPS2, CUL4A, DAG1, DCAF11, DCAF7, DCAF8, DCTPP1, DDIAS, DDR1, DDX21, DENR, DEPDC1, DHCR7, DHFR, DHTKD1, DHX15, DHX29, DHX9, DIAPH3, DIS3L, DLD, DNA2, DPP3, DSG2, DSP, DSTYK, DTL, DYM, E2F8, EAF1, ECT2, EFL1, EGFL7, EIF2AK4, EIF4G2, EIF5, ELP1, EMC1, ERLIN2, EXD3, EXO1, EZH2, FANCD2, FANCG, FANCI, FANCM, FASN, FASTKD2, FBH1, FCF1, FDPS, FEN1, FLT3LG, FOXM1, GADD45B, GALNT1, GART, GDPD5, GEMIN5, GINS1, GMFB, GNPDA1, GPD2, GPSM2, GSR, GSTCD, GTF3C2, HACD3, HASPIN, HDAC3, HDGF, HEATR1, HECTD1, HK1, HLTF, HMGCR, HMGCS1, HSPA8, HUWE1, IARS1, IARS2, ICE2, ID1, ILRUN, INAFM1, INPP1, INTS14, INTS2, INTS5, INTS7, IPO11, IPO4, IPO5, IPO9, IREB2, ISY1-RAB43, JPT2, JUNB, KAT14, KCTD20, KDM1A, KHNYN, KIAA0586, KIF11, KIF14, KIF23, KIF2A, KIF2C, KIF4A, KIFC1, KLHL12, KNL1, LAPTM4B, LARS2, LPCAT4, LRBA, LRRC8E, MAPK13, MAPK6, MAPK9, MBOAT1, MBTPS2, MCM10, MCM2, MCM3, MCM4, MCM7, MCTS2, MED13, MED15, METRNL, METTL13, MFN1, MIB1, MIMS2, MIOS, MKI67, MRPS27, MSH6, MST1R, MTHFD1, MTMR1, MTMR12, MTMR4, MTR, NAA50, NAGA, NCAPD2, NCAPD3, NCAPG2, NCAPH, NCSTN, NDC1, NDUFA10, NDUFS2, NEMP1, NIPSNAP1, NOC3L, NOL11, NOMO1, NOMO3, NONO, NOP9, NRAS, NUBPL, NUCKS1, NUMBL, NUP133, NUP153, NUP155, NUP205, OBI1, OPA1, ORC1, OSGIN1, OSR2, PANK3, PARG, PARP1, PARS2, PATJ, PBX1, PCOLCE, PEX19, PI4K2B, PI4KB, PIGW, PIK3R4, PLK1, PLK4, POFUT1, POLD2, POLD3, POLR2B, POP1, PPA2, PPARG, PPIL1, PPP2R5B, PPP6R3, PRC1, PRIM1, PRKACA, PRKDC, PRMT5, PRPF40A, PRR11, PSMD1, PSMD2, PSME3, PSME4, PTDSS1, PTGR3, PTPN3, PTPN9, PUF60, QRSL1, RACGAP1, RAD18, RAD50, RAD54B, RALBP1, RBBP5, RBBP9, RBM12, RBMX, RFWD3, RGL2, RNF144B, RNF34, RNF8, RPN2, RPRD1A, RPRD1B, RRM1, RRM2, RTCB, RUFY3, RUVBL1, SAE1, SELENOI, SENP2, SF3B3, SGPL1, SKIC3, SLC11A2, SLC25A13, SLC25A40, SLC25A44, SLC38A1, SLC39A10, SLC39A9, SLC71A1, SMARCAD1, SMC2, SMC3, SMCHD1, SMCR8, SMG5, SNAP47, SNX17, SORD, SP3, SPATA13, SPIDR, SRPK1, SSRP1, STARD7, STIL, STRN, SUMO3, SUPT16H, SUV39H2, TAF2, TAF5L, TASOR2, TBC1D31, TBL1XR1, TDP1, TEX2, TFAM, TFRC, THRAP3, TMED8, TMEM63B, TMPO, TMTC4, TNFRSF14, TNXB, TOP2A, TOP3A, TOPBP1, TRAPPC9, TRIM37, TRIP10, TRPS1, TTC5, TTI1, TUBGCP3, TUBGCP4, TYMS, TYW2, UBAP2L, UBE2Z, UBE3C, UBQLN2, UBR5, UBXN2B, UMPS, URB2, USP1, USP32, USP9X, UTP25, VARS1, VEGFB, VPS13B, VPS18, VPS35, VPS8, VWA8, WAPL, WASHC5, WDHD1, WDR11, WDR33, WDR48, WDR76, XPO1, XPO4, XPO6, XRN1, XRN2, YBX3, YES1, YWHAB, ZBTB24, ZBTB33, ZBTB5, ZC3HAV1, ZDHHC7, ZFP36, ZKSCAN3, ZKSCAN4, ZKSCAN5, ZMYM4, ZMYND11, ZNF200, ZNF260, ZNF28, ZNF281, ZNF394, ZNF41, ZNF468, ZNF473, ZNF503, ZNF518A, ZNF623, ZNF646, ZNF664, ZNF669, ZNF670, ZNF701, ZNF724, ZNF765, ZNF776, ZNF845, ZNF865, ZXDB

Column: jciinsight-8-170105-s193.xlsx-Common_Genes-Unnamed_15
Genes (305): ABCF1, ADAR, AGO2, AHNAK, AIG1, AKAP13, ANKFY1, AP2B1, AP3M1, AREL1, ARF5, ARHGAP19, ARHGAP35, ARHGAP40, ASAP1, ATAD5, ATF4, ATP11A, ATP1B1, ATP6V1F, ATRX, BET1L, BICC1, BLCAP, BRCA1, BRCA2, BRIP1, CARD9, CCN2, CCP110, CD63, CDC42BPB, CDCA5, CDK2AP2, CDK5RAP2, CEBPB, CEMIP2, CENPI, CENPO, CEP78, CEP85, CHML, CHST3, CKAP5, CLASP1, CLSPN, CNOT1, COL4A2, COX6A1, CREBBP, CSE1L, CSTB, CYSTM1, DAD1, DBI, DDIAS, DDX21, DDX46, DEPDC1, DHFR, DHRS7, DHX36, DIAPH3, DIP2B, DIP2C, DLD, DNA2, DNAJB2, DOCK1, DROSHA, DTL, DYNC1H1, DYRK4, EFNA1, EGFR, EHBP1L1, EHMT1, ENC1, EPC1, ETS1, EXO1, FAM168B, FAM241A, FANCC, FANCD2, FANCI, FDPS, FOXM1, FRAS1, GDPD5, GET4, GINS4, GLRX, GPATCH8, GPRIN1, GPX1, GSK3B, H2BC5, HASPIN, HCFC1, HLTF, HUWE1, IFI27L1, IFT20, IGF2R, ILF3, IPO9, ITSN1, JTB, KAT6A, KAT7, KIF14, KIF1B, KIF23, KIF2A, KIRREL1, KPNB1, KRT18, LGALS3, LPCAT4, LRIF1, LURAP1L, MACF1, MCM10, MCM7, MCM8, MCTS2, MDC1, MICAL3, MID1, MKI67, MOSPD1, MPG, MPHOSPH8, MPHOSPH9, MRPL18, MRPL40, MRTFB, MSI2, MTCL2, MTHFD1, MYCBP2, MYH10, MYOF, NCAPD2, NCAPG2, NCOA6, NDUFA2, NDUFB9, NEDD4L, NEMP1, NHERF2, NIPBL, NOL11, NUAK1, NUP153, NUP155, NUPR1, OAZ1, OBI1, OCIAD2, OPA1, ORC1, ORMDL3, OSTC, PALS1, PBRM1, PCNT, PCNX1, PDCD6, PDS5B, PFAS, PFDN5, PHF19, PLAAT3, PLCE1, PLK4, PLPP5, POLH, PPIB, PPIL3, PPP2R1B, PPP2R5B, PPP6R3, PQBP1, PRC1, PRDM10, PRIM1, PRKDC, PRR11, PSMD1, PSME4, PSMG3, PUM1, PXDN, PYCARD, PYM1, QSER1, RAB13, RABAC1, RAD18, RAD54B, RANBP2, RASAL2, RBBP8, RBSN, REEP5, RFWD3, RGS12, RHOD, RIF1, RNF149, RNF182, RNF208, RNF213, RNF7, RPL15, RPL27A, RPP25, RPS18, RPS6, RPS7, RRM1, RRM2, S100A13, S100A6, SCAPER, SEC61B, SEPTIN11, SERTAD3, SH3RF1, SIK3, SIPA1L1, SLC12A2, SLC50A1, SMARCC1, SMC2, SMC3, SMCHD1, SMIM30, SMURF1, SNRNP200, SNX15, SPEN, SPTAN1, SRCAP, SREBF2, SRPK1, SRRM2, SSH1, STARD10, STAT3, STIL, SUPT16H, SURF1, SWAP70, SYNE1, SYNE2, SYVN1, TBC1D5, TEAD1, TFRC, TGOLN2, THSD4, TIMM8B, TMEM237, TMEM97, TNC, TOB1, TOP3A, TOPBP1, TOR2A, TPD52L1, TRAM2, TRAPPC2L, TRIB3, TSC22D4, TSR1, TTF2, TTLL4, TTLL5, TULP4, UBE3C, UGGT1, UTP20, UTRN, VEGFB, WDHD1, WDR33, WDR37, WDR62, WEE1, WLS, XPO1, XPO4, XPO5, YEATS2, YIPF2, YLPM1, ZFP91, ZNF318, ZNF467, ZNF609, ZNF724, ZNHIT2

Column: jciinsight-8-170105-s194.xlsx-Fig_S11-Unnamed_3
Genes (5): SNAI1, SNAI2, TWIST1, VIM, ZEB1

Column: jciinsight-8-170105-s194.xlsx-Fig_S12-Unnamed_3
Genes (5): ALDH1A1, CD44, ITGB3, NOTCH1, NOTCH3
